Paper: PMC9377669 (part 1 of 9)
Gene lists read by software from the paper's tables and supplementary files (Rummagene). Names were converted to human gene symbols, whatever the organism studied; row order is not kept.

Column: tx1c00392_si_002.xlsx-1160_PS-ZNF503
Caption: tx1c00392_si_002.xlsx
Genes (744): ZNF91, HOXA1, PAQR9, SOX9, ABCG1, ARMH4, FOXA2, GADD45G, CCL26, ABCG2, RIN2, CBX4, CACNA2D1, ACTA1, EIF4G3, NASP, ZNF682, SLITRK5, ZMYM2, ABCA1, NFE2L3, S1PR3, RHOU, METTL9, FGF19, MZT1, MINDY2, CLCN5, ATP1B3, ANXA1, TNFSF11, ZDBF2, GPR83, WLS, CSRNP3, ATF5, WNT5A, KIF14, KMT2A, GNAL, RPL37A, CYP26A1, CELF4, CLMP, AKR1C3, PRKAA2, GBX2, GPM6A, MMP16, EPHA7, AREG, TMEFF2, LPAR6, OGFRL1, AQP4, FGF8, STOX1, PDZRN3, HOXD1, TMTC3, CCN1, HNRNPU, PPP1R3B, RIT2, ELAVL3, ETV4, ZFPM2, TNF, CFAP97, GATA4, HAS2, CCDC18, MLF1, PTGER4, KLF4, WNT8A, PLAAT1, SP5, ZFP64, LAMP3, SERPINE1, ZC3HAV1L, CCR7, H1-3, CDA, SMG1, SUPT16H, TMF1, PYY, CCDC92, ASPM, KNL1, FGD4, PRICKLE1, PRDM1, IKZF2, NKX1-2, ITGA4, FZD1, FZD3, TSC22D3, RPL38, MANEA, ALDH1L2, CCNA1, MT1G, RAB2A, VGLL3, HSPA4L, IGFBP3, RUFY2, SYNE2, TMEM268, MATN3, ELAC1, ZNF311, WDR17, NEDD9, MAFB, KRT38, SAMD4A, SKIC3, FSTL5, N4BP2, SLF1, MIXL1, HOXA5, ACKR3, ZBTB10, MACC1, HPGD, TPR, GAS1, MYC, GABRA5, TENM2, DIS3, TNMD, RASSF8, HMGCS1, FBLL1, JDP2, RASGRP2, TMEM170B, SMCHD1, LTN1, APCDD1, TMCC3, SLC39A8, MAP9, IGFBP7, NEFM, NEFH, HTR7, PLEKHA2, DSEL, RASEF, IRX1, CNTN1, TBX3, SPRY4, BICD1, FUT9, CNTNAP2, CAV2, TEX15, ETS2, NPL, RAB3B, NFE2, FGFBP3, BRCA2, SPRY2, VPS13A, HAUS2, SFRP1, JCAD, SKAP2, DMRT1, SOX2, ZNF430, THRB, GADD45B, TIMP3, TRIM9, KIF1A, RBM20, SLC25A13, RBAK, TSHZ1, PHLDA1, CDC42EP5, SEMA6A, CXCR2, HES1, PAX3, PCDH10, TAFA2, PRSS23, FGF21, FILIP1, LIN7A, CADM2, MYO5B, LACC1, BST2, SLC10A4, BCLAF1, DIRAS3, RGMB, H1-4, LY6G6D, GABBR2, SLIT2, CHML, CHST15, DUSP5, PLEKHH2, CPT1A, HINT3, BOLA2, PGAP1, ACTC1, NCKAP1, DLK1, GLB1L3, CDK1, SCD, SCNN1G, SELENOP, ESCO1, SLC30A1, MICU3, PCSK9, COL6A1, TTC39B, COLEC12, MAFF, FAM162B, MEGF10, SMC6, STMN2, ADAMTS18, GPAT3, P2RY1, LEFTY2, PMCH, STYX, PCDH8, VDAC3, FOS, FSD1L, VSNL1, PRDM5, TRMT10A, IER3, BOD1L1, DNAJC21, SHISA2, FAT3, PPFIBP1, MT2A, VIL1, MSRB3, LIMCH1, SNAI2, IGFBPL1, YBX3, PCDH17, BMP2, ZCCHC7, XK, LHFPL6, RABGAP1L, TAFA4, STC1, LMO3, TRDMT1, SOX3, FGF2, FZD10, VWA5B1, TMT1A, GEN1, CXCR4, HEATR1, MAMDC2, CRYBG1, SULF2, BHMT, NCAM1, FOSL1, AP1AR, ZNF385C, KDR, ZNF638, GDF3, TAP2, PSMA5, FOXG1, HHEX, HOXA3, RUNDC3B, LRCH2, ABHD12B, LIX1, OTX2, SMIM43, DACH1, RERG, API5, SLC16A3, TRIM2, SPP1, NRXN3, PIK3C2A, NUCKS1, SHISA3, C5orf24, WDR76, ME1, B3GNT7, VLDLR, SLC7A11, EGFL6, ZNF718, SLC38A4, UTRN, RBMS3, LEFTY1, EIF5B, TRIB3, AGTPBP1, PLXNC1, CDX1, PAWR, IQCH, ARHGAP5, FLT1, EPAS1, PRTG, FABP7, MBNL3, PUS7L, MYCT1, PRRC2C, SLITRK4, BCL6, L1TD1, EGR1, MRPS15, IL17RD, JUN, ZNF75D, ETV5, NKTR, LRRC2, KLF11, GOLGA4, ZNF770, BDNF, UNC5A, DAZL, TSGA10, ADGRG6, TET2, TRH, VWDE, APOBEC3B, NPTX2, ATP6V0E1, RBM41, PCDH19, DDX17, PLK2, RTKN2, CEP290, AMIGO2, ARX, PPP4R4, FANCB, DIO2, MT1M, CFAP96, MT1H, RGS16, TAGLN, MATCAP2, STON2, FAR1, ERVH48-1, FAM76B, PDLIM3, WNT5B, SYT1, IL15, LAYN, LAMP5, CDK6, PNMA2, TNFRSF19, ARHGAP29, RASSF4, AFF3, ZEB2, SERPINB1, ALG5, RESF1, ERI1, SLC16A7, NTRK2, PCDH18, MT1E, NSL1, ZCCHC12, CCT4, VMA21, CTH, SCIN, DDIT4, DDX6, PRNP, ETV1, DHRS3, FAM111B, LYPD1, CLDN11, VEGFA, ATRX, ENC1, ADGRV1, TFPI2, CENPF, SMIM10L2A, PTPN14, DPP10, JAKMIP2, PCSK1, HERPUD1, LIFR, FGF18, PCDH9, DST, CCDC186, RORA, CST1, DLG1, FAM162A, KCTD16, SEMA3C, MAP2, NUDCD2, C11orf96, OSBPL8, PLAGL1, LRRC3B, ADGRG2, GAL, RPAIN, ST8SIA1, NANOG, ANKLE1, SERPINB9, TNFRSF11B, ARID5B, LY75, LZTS1, PNN, DESI2, WDHD1, SSTR1, HTR1D, MARS1, TMEM33, NRXN1, PRELID2, TCAF1, MORF4L2, H2AC6, ZNF711, SATB2, GABRB2, CHD9, G0S2, TBC1D32, PRR14L, GSAP, SOCS1, PCDH7, CYP1B1, IFRD1, EDAR, TRIM22, GREB1L, NODAL, CALCR, ST8SIA4, AQP3, MKX, PRRX1, CHD2, CPM, MECOM, KCNT2, ARRB1, TM6SF1, CDX2, AKAP9, TNFSF9, BNC2, RPL14, PHLDB2, PLPPR4, ST6GAL2, PREX2, H1-2, CCN2, HOXB8, ZNF480, SP8, H2BC5, DLX5, RSF1, DKK1, EEF1D, UBE2D3, SERPINE2, FEZ1, CCDC88A, ARHGAP24, KRT19, ID4, ZNF703, HRK, USP45, RAB30, PATJ, TNFAIP6, DCLK1, DHRS2, FOXP2, ANKRD37, DTNA, REL, PTCHD1, PHACTR2, ALG10B, MFAP3L, PRSS35, MDM2, EPHA4, OPRK1, SMARCA2, CUZD1, EML1, EDNRB, CHAC1, MEIOC, DSC2, RAC1, NAALAD2, EGR3, DLX6, CALB1, CLGN, FAM13C, HAS3, ANO4, DDIT3, PRKCB, RSPO3, CENPE, PLA2G4A, SECISBP2L, MAP7D2, CXCL14, TTC29, PCK2, MOBP, CFAP95, CALCB, THBS1, SH2B3, ZDHHC21, ID1, ZNF107, GULP1, GLS, NAA30, RAB3IP, PAPLN, PLCL2, ELOVL2, PARL, RTN1, SFRP2, ELMOD1, PHLDA2, NEK3, DKK4, THBS2, SEPTIN7, TMEM150C, UNC93A, RBM24, ABAT, CH25H, DNAJC15, FAM241A, CXCL6, DLGAP1, RAB39B, MYRFL, GUCY1B1, NIPBL, TFAP2A, FILIP1L, SFN, HOXB3, SLC12A1, B3GALT5, RARB, PITX2, INHBE, MSX2, RET, MPPED2, CTCFL, SKIDA1, HOXB1, CREB5, DENR, BRIP1, CEBPB, KLHL14, GAD1, LEF1, B3GALNT1, AFF4, KIF21A, NR5A2, UBE2QL1, PLAT, CBL, HOXB2, SLC18A2, TLE4, ALOX5, APELA, SLC1A2, MSX1, NIBAN1, ZFR, PANK2, ESYT2, HS6ST2, DUSP4, MEIS2, KIF26B, LRAT, KCTD12, PROX1, FGF4, PAH, EPHB1, ANXA3, THAP9, FST, ZNF345, CD44, NHLH2, ETS1, GATM, ACSL1, PNISR, JMJD1C, PTGR3, GTSF1, MGARP, SREK1, TBC1D23, ZNF117, POLR3G, MED18, DMXL1, DUSP9, RHOB, GDF15, IFI16, RORB, ACTG2, RPS11, RSRP1, GPRIN3, PGK1, LPAR4, G3BP1, STC2, BDP1, EEA1, DNER, SLC1A4, NRK, ZNF681, CTHRC1, HSPA2, DYNC1I1, ITGA9, ATP6V0A4, ANKRD12, RANBP1, MT1X, VCAN, LMO2, CDH11, CALCA, TWIST1, EED, WIF1, HEATR3, NRIP1, TBXT, AURKA, FBXL14, HEY1, PAG1, FBXO22, LCK, ZIC1, LRATD1, WDR72, FAM167A, AFDN, MT1HL1, INSM1, TAC1, NLGN1, DUSP6, FBXL13, SFPQ, EOMES, HUNK, ANOS1, TTC3

Column: tx1c00392_si_002.xlsx-Folic_Acid-ZNF503
Caption: tx1c00392_si_002.xlsx
Genes (643): PCDH8, ARRB1, PLK2, CENPE, KLF4, SERPINB9, ABCG1, CCN2, MYC, GLB1L3, GAL, CXCR2, TNF, NRK, ZNF91, EPAS1, WIF1, LYPD1, PIK3C2A, MICU3, MSX1, MEGF10, GATA4, CLMP, MT1H, HEY1, IGFBP7, SOX2, UBE2QL1, DYNC1I1, FGD4, DKK1, PLCL2, TRIM22, ABCG2, NIPBL, ZNF682, MANEA, DDX17, MIXL1, SLIT2, LAYN, WNT5A, HEATR3, B3GALNT1, DUSP9, HEATR1, DIO2, NCAM1, ZNF311, TTC29, ZDBF2, PNISR, ESYT2, HPGD, LY75, KMT2A, EOMES, SEMA3C, CPM, SLC12A1, LPAR6, ZNF681, ZIC1, CD44, SMG1, GADD45G, TRDMT1, PCDH18, KCNT2, ENC1, CCDC92, SCIN, TNFSF9, LAMP5, JAKMIP2, LRATD1, MPPED2, RUNDC3B, ADGRG6, DHRS3, APELA, MMP16, GAS1, CYP1B1, HOXB3, TBX3, PLPPR4, ZNF430, SOX9, ATF5, LRRC2, NKX1-2, PPP1R3B, BMP2, PAG1, NKTR, RSPO3, CHD2, PHACTR2, SPRY2, FILIP1, MT1HL1, MATN3, DLX6, ID1, GDF15, AP1AR, SKIDA1, TBC1D32, DHRS2, H2BC5, FLT1, THRB, ERVH48-1, SOX3, CCNA1, DMXL1, ZNF75D, ARX, NSL1, PHLDA2, PANK2, PTGER4, PCSK9, EPHA4, ESCO1, S1PR3, NFE2L3, HOXA1, MKX, PRRC2C, H1-3, B3GNT7, GREB1L, FGF18, OSBPL8, ALG10B, YBX3, PPFIBP1, DSC2, CALB1, WDR17, RBMS3, ETS2, ABAT, SMIM10L2A, ADAMTS18, GTSF1, PRRX1, ARHGAP29, DACH1, CNTN1, SLC16A3, EML1, DNER, TNFAIP6, EGR3, NRXN1, API5, TM6SF1, TAFA2, ELOVL2, ZNF711, ACKR3, NEFM, CHAC1, FAM111B, RAB39B, CALCR, COL6A1, TMTC3, PCDH17, APOBEC3B, NTRK2, NHLH2, LEFTY1, CBX4, MOBP, PAX3, HAS2, SFPQ, BHMT, PAPLN, CALCA, MAMDC2, ZCCHC12, CCL26, H1-2, FST, MT1G, LRRC3B, CENPF, HS6ST2, ZFPM2, AQP3, SFRP1, FAM76B, ASPM, LY6G6D, CCDC18, RESF1, SSTR1, PGAP1, CFAP95, FAR1, MRPS15, EDNRB, RAB3IP, ATRX, DSEL, IER3, PDZRN3, IFI16, THAP9, HUNK, BCL6, GATM, METTL9, LEF1, KRT38, MEIS2, PRDM5, ETV1, FSTL5, SHISA2, PATJ, RTKN2, GPRIN3, FILIP1L, LTN1, OGFRL1, CFAP96, PHLDB2, NEDD9, SATB2, MT1X, ZNF718, CLCN5, NAA30, ZCCHC7, CXCR4, LEFTY2, SKIC3, ST8SIA1, KCTD16, TNFRSF11B, LZTS1, SEMA6A, STYX, ANO4, DCLK1, SLC10A4, EGR1, TNFSF11, CFAP97, HERPUD1, DUSP6, PRNP, C11orf96, ARHGAP24, C5orf24, THBS2, SLC18A2, B3GALT5, AFF3, CLGN, ALDH1L2, FEZ1, FGF8, MED18, SKAP2, ELMOD1, UNC5A, LAMP3, PROX1, ELAVL3, FBXL13, PNN, ATP6V0A4, GPM6A, CH25H, CDH11, PAWR, GPAT3, TFPI2, FUT9, TRH, NRIP1, PLAAT1, KIF21A, NODAL, FGFBP3, H1-4, PUS7L, WLS, INHBE, SLC30A1, OTX2, ZFR, ETV4, RBAK, DAZL, IFRD1, MZT1, PPP4R4, P2RY1, SLC38A4, MINDY2, NRXN3, TRIM9, PLEKHH2, PRELID2, THBS1, RPAIN, COLEC12, TRMT10A, CTCFL, ANXA3, FAM167A, CEBPB, NANOG, MT2A, HRK, ARID5B, TAFA4, TFAP2A, KIF26B, UNC93A, RERG, CADM2, VDAC3, PREX2, NUCKS1, RIN2, DTNA, ACTA1, DUSP4, JUN, ACTG2, ZBTB10, ANKRD12, AKAP9, FGF21, REL, TMF1, NFE2, MAP2, MYCT1, HOXA3, IL15, GULP1, PGK1, TMEM170B, EPHB1, CXCL14, LCK, RGMB, MYRFL, EDAR, EGFL6, CUZD1, TNMD, SPP1, ACTC1, PRSS35, TAGLN, KLHL14, STMN2, GABRB2, FOXG1, TTC3, UBE2D3, TNFRSF19, PCK2, CTH, HNRNPU, MAP9, GABRA5, LACC1, LIMCH1, CDA, KIF14, RET, CCDC88A, NEFH, SLITRK4, IGFBP3, CLDN11, VLDLR, ZNF770, FOXA2, RHOB, EED, SERPINE2, SERPINE1, RBM24, DUSP5, SLC7A11, JCAD, IRX1, BCLAF1, HOXB1, BDP1, ST8SIA4, PLAGL1, ZNF107, HOXB8, NCKAP1, PSMA5, CYP26A1, DDIT4, GAD1, PRKAA2, HMGCS1, ACSL1, FOS, L1TD1, SLC1A4, STC1, ZMYM2, NIBAN1, HTR7, TLE4, DST, PDLIM3, STON2, SERPINB1, SP5, ZNF638, JMJD1C, PRDM1, TTC39B, ZNF703, TSGA10, SHISA3, SREK1, SFRP2, TMCC3, ANKLE1, RASSF8, WDHD1, CNTNAP2, SELENOP, PCSK1, VWA5B1, TENM2, ZDHHC21, NLGN1, MEIOC, WNT5B, RARB, LHFPL6, PNMA2, LRAT, LRCH2, PAQR9, ST6GAL2, MBNL3, XK, AFDN, FAM13C, DDIT3, HHEX, PYY, PLA2G4A, HTR1D, TMEM150C, RSRP1, SLC16A7, MDM2, DLX5, AFF4, CTHRC1, FAM162A, TMEM33, NPL, FBXL14, PRR14L, TWIST1, CCDC186, PRKCB, BOLA2, HOXA5, CEP290, RORB, TMEFF2, EIF4G3, GNAL, SULF2, SYT1, ZNF480, ANKRD37, NAALAD2, TIMP3, DLK1, RABGAP1L, HINT3, ABCA1, TAP2, ADGRV1, DESI2, ARMH4, TEX15, OPRK1, RBM20, SLC1A2, CDK6, VMA21, G0S2, SCNN1G, HSPA2, CDX2, RASSF4, VSNL1, MAFB, DNAJC15, ADGRG2, PCDH10, VPS13A, ETS1, ETV5, RASEF, ZNF385C, MSX2, GABBR2, KIF1A, FOXP2, AREG, PITX2, RUFY2, CHST15, SAMD4A, DLG1, RORA, PCDH7, GPR83, KNL1, DKK4, G3BP1, FOSL1, MGARP, TAC1, SMCHD1, TBXT, VWDE, NPTX2, ABHD12B, PRTG, SP8, KRT19, PHLDA1, SMARCA2, TPR, RSF1, SYNE2, INSM1, ZEB2, CXCL6, AGTPBP1, CDX1, DMRT1, APCDD1, WDR72, ANOS1, EIF5B, MAFF, SH2B3, WNT8A, LIFR, FSD1L, RAC1, NR5A2, VEGFA, SPRY4, CACNA2D1, STC2, FBXO22, GDF3, VGLL3, HAS3, MORF4L2, SOCS1, AMIGO2, DDX6, CREB5, FZD10, IQCH, PLEKHA2, LIN7A, ZNF117, NEK3, STOX1, EEF1D, MFAP3L, ANXA1, LIX1, GADD45B, CCR7, PTGR3, DLGAP1, MT1E, TRIB3, GEN1, TSHZ1, TSC22D3, GOLGA4, RPL37A, FZD3, PRICKLE1, HOXB2, MAP7D2, GSAP, IGFBPL1, SMIM43, LMO3, FZD1, PLXNC1, HOXD1, SFN, AKR1C3, FGF2, ID4, BOD1L1, CBL, ME1, CRYBG1, MACC1, RGS16, VIL1, SUPT16H, KDR, FGF19, CST1, LPAR4, NASP, EEA1, DPP10, CDK1, PLAT, SLITRK5, FAT3, FGF4

Column: tx1c00392_si_002.xlsx-Magnesium_Cl-ZNF503
Caption: tx1c00392_si_002.xlsx
Genes (641): IKZF2, GTSF1, RESF1, OPRK1, NHLH2, HOXB8, DIO2, ZNF311, GAS1, FSD1L, DSEL, SLC1A4, HOXA3, DLK1, CDH11, JCAD, DDIT3, ELMOD1, LTN1, PRRC2C, CREB5, CDA, SP5, CADM2, TNFRSF11B, HOXD1, AKAP9, ACTG2, DUSP6, CBL, NASP, DLG1, KIF1A, HPGD, CALCA, RBM24, TLE4, TRMT10A, FGF8, TAGLN, CENPF, ADGRG6, HAS2, PDZRN3, SMCHD1, WDR72, EED, ZCCHC7, DST, LIX1, MOBP, ABHD12B, SEMA6A, PCDH7, AREG, TNFSF11, NEFH, GATA4, ZNF480, EPHB1, P2RY1, CLCN5, GPR83, RBM20, MFAP3L, GDF15, ID1, HUNK, TSC22D3, TRIB3, KCTD16, PREX2, FST, MAP9, RSPO3, RABGAP1L, RBM41, DCLK1, ETV1, VSNL1, IL15, DMXL1, CLGN, ZIC1, FAT3, CDK6, TAP2, NEK3, BCLAF1, TAFA2, PNISR, RPAIN, FGD4, STC1, ZNF91, LCK, TMEM150C, TRIM9, MT1H, DLX6, MDM2, FOXA2, IL17RD, CCN2, FAM76B, SOX3, LPAR6, PANK2, AFF4, PIK3C2A, RBMS3, HERPUD1, ZNF430, ANXA3, SLC12A1, FBXL14, COL6A1, PDLIM3, SFPQ, EML1, KRT19, DSC2, RPL37A, CHST15, VGLL3, FBXL13, ID4, IGFBP7, ARMH4, LRATD1, DDIT4, FAM162B, ACSL1, PATJ, ADGRV1, BOD1L1, CYP26A1, NLGN1, TRIM22, CBX4, PHLDA1, YBX3, SLIT2, SFN, SLC16A3, NIPBL, ARHGAP29, MMP16, ZNF681, CEP290, ALG10B, DLX5, NRXN3, ZNF638, FGF19, SYNE2, PNMA2, CCDC88A, DESI2, ADAMTS18, MSX1, SPP1, NPTX2, CYP1B1, FZD10, PROX1, ABAT, BDP1, TWIST1, TSHZ1, PHACTR2, AFDN, RAB30, LYPD1, UNC5A, PAQR9, KIF21A, ESCO1, GSAP, ZNF770, RBAK, THBS1, FAM111B, MORF4L2, MAP2, G3BP1, ANXA1, TTC39B, SLC10A4, JAKMIP2, DUSP9, MAFF, ETV5, MIXL1, CLDN11, PCSK1, CCNA1, CXCL6, WDHD1, VIL1, PAG1, CTHRC1, TTC29, HHEX, LAMP5, HEATR3, FZD1, OTX2, PNN, THBS2, VDAC3, NAA30, ZDHHC21, SHISA2, HS6ST2, MSX2, FOSL1, SLC7A11, AGTPBP1, ABCG1, ARHGAP24, PLAAT1, PYY, MAFB, CFAP96, NCKAP1, SKIC3, WNT8A, TNFAIP6, TIMP3, GDF3, RET, CPM, ESYT2, CALB1, VCAN, MACC1, ABCG2, CCR7, TMEFF2, FGF4, GEN1, DUSP5, MYC, FAM162A, ETS2, LAMP3, ZNF703, MEGF10, ARID5B, STON2, KCNT2, VWA5B1, NCAM1, THAP9, PRELID2, WNT5A, GUCY1B1, PPP1R3B, TFAP2A, ENC1, B3GALNT1, RASSF8, GAL, REL, H1-3, VPS13A, DLGAP1, STYX, PRSS35, FUT9, LRCH2, BHMT, DMRT1, ASPM, LRRC3B, PRKCB, RIN2, RSRP1, IRX1, FILIP1, RORA, NRXN1, TMF1, ALDH1L2, MINDY2, NFE2, PITX2, KRT38, CFAP95, METTL9, GATM, INHBE, FAR1, PCDH8, RSF1, SFRP2, CHD2, PHLDA2, FGF2, CUZD1, API5, DNAJC15, NUCKS1, ACTC1, ATF5, PLA2G4A, PLEKHA2, RARB, PCDH17, GABBR2, PRNP, GAD1, ABCA1, EEF1D, TEX15, ZNF75D, FEZ1, KMT2A, CXCR2, DHRS3, CCDC92, LEFTY2, B3GNT7, ZNF117, LHFPL6, MEIOC, RERG, WDR17, HRK, ST8SIA1, LZTS1, RTKN2, PTGER4, PCK2, RAC1, DUSP4, ZCCHC12, VLDLR, CCDC18, SMARCA2, SERPINB1, TMEM170B, PLEKHH2, B3GALT5, TAC1, PAWR, MED18, PRTG, EDNRB, HNRNPU, PCSK9, ARX, RGMB, TFPI2, SLC16A7, UNC93A, ZNF107, LACC1, ZEB2, EOMES, RASEF, NAALAD2, LY6G6D, DHRS2, XK, LAYN, ATP1B3, HOXB3, PAX3, APELA, ZMYM2, PLCL2, SREK1, TPR, PCDH18, BCL6, MBNL3, PLAT, KNL1, AQP3, DPP10, ANKRD37, RHOB, HOXB2, SLITRK5, FLT1, UBE2D3, SLC1A2, IFI16, AMIGO2, CEBPB, LMO3, NKX1-2, VMA21, DYNC1I1, PRKAA2, SFRP1, GPAT3, KIF14, CFAP97, PRICKLE1, FANCB, EPAS1, HEATR1, ANKRD12, SPRY2, TNMD, ACTA1, CALCB, SEMA3C, HOXA1, HOXB1, NRIP1, LY75, VEGFA, SLC30A1, HAS3, SKIDA1, MAP7D2, CNTN1, RAB39B, MT1HL1, CDX1, SLC18A2, PRRX1, SMG1, PRR14L, TRH, MICU3, MRPS15, H1-4, FAM13C, S1PR3, MGARP, ZNF711, AKR1C3, SCNN1G, PHLDB2, MZT1, EIF4G3, N4BP2, LRAT, IGFBP3, TENM2, IGFBPL1, SAMD4A, BMP2, ST6GAL2, CRYBG1, CENPE, APOBEC3B, MATN3, SERPINB9, CCDC186, PRDM1, ST8SIA4, WNT5B, GREB1L, ZFR, OSBPL8, EEA1, NIBAN1, PLAGL1, RASSF4, WLS, HOXA5, MAMDC2, GLB1L3, PPP4R4, CDK1, COLEC12, HTR7, EGR1, DACH1, AFF3, TAFA4, FILIP1L, PGAP1, FAM167A, NSL1, ETV4, SP8, KDR, PAPLN, APCDD1, SSTR1, KLHL14, CH25H, CD44, SHISA3, C11orf96, TM6SF1, HMGCS1, MT1G, TTC3, MYCT1, STOX1, CTCFL, BRIP1, TBC1D32, ATRX, GPM6A, TMTC3, TNFSF9, IFRD1, NANOG, HINT3, CXCR4, ELOVL2, MPPED2, NPL, FOS, RORB, SOX9, SMIM43, DTNA, JUN, ANOS1, PLXNC1, SH2B3, LPAR4, EPHA4, LIFR, CALCR, ZBTB10, MANEA, SERPINE2, NODAL, ZDBF2, PPFIBP1, DNER, EDAR, WIF1, FZD3, NR5A2, NEDD9, GOLGA4, CST1, GABRB2, ME1, PTGR3, NTRK2, SOX2, PSMA5, MT1E, EGR3, GPRIN3, OGFRL1, ANKLE1, LIMCH1, CTH, DKK4, GNAL, CCL26, IQCH, ATP6V0A4, LEFTY1, RUNDC3B, ADGRG2, PGK1, TNFRSF19, FSTL5, ZNF385C, NRK, NKTR, LRRC2, FGF18, ELAVL3, FOXP2, HTR1D, DDX17, SLITRK4, ERVH48-1, MT2A, AP1AR, TMCC3, KLF4, G0S2, LEF1, MT1X, EGFL6, FBXO22, CNTNAP2, DDX6, CDX2, CLMP, CHAC1, GULP1, SCIN, PLPPR4, RGS16, CACNA2D1, H1-2, LIN7A, VWDE, SULF2, BOLA2, TBX3, INSM1, CXCL14, PCDH10, SERPINE1, SMIM10L2A, DAZL, STMN2, SPRY4, NFE2L3, PRDM5, SKAP2, HSPA2, ETS1, EIF5B, KIF26B, FOXG1, GABRA5, SLC38A4, MEIS2, RUFY2, MKX, MYRFL, ANO4, HEY1, ZNF682, THRB, PUS7L, RPS11, ACKR3, GADD45G, ZFPM2, SYT1, RAB3IP, DKK1, IER3, JMJD1C, FGF21, UBE2QL1, ARRB1, TBXT, SATB2, STC2

Column: tx1c00392_si_002.xlsx-Doxylamine-ZNF503
Caption: tx1c00392_si_002.xlsx
Genes (642): SOCS1, SLC7A11, STC2, SLC10A4, SERPINE2, DDX6, IGFBP7, IGFBP3, TBX3, RBM24, DHRS3, GLB1L3, CCDC186, PCSK9, ESCO1, PDLIM3, FZD3, CDX2, ABCA1, DIO2, AGTPBP1, WIF1, PRRC2C, PRELID2, DUSP6, PRRX1, PLAGL1, CYP1B1, VMA21, IQCH, WDHD1, SLC1A4, PYY, EOMES, RET, ZNF107, DMRT1, ZNF682, IRX1, FGF2, WLS, PSMA5, PANK2, HAS2, FEZ1, PCDH17, GABBR2, ANKRD12, FBXL13, DTNA, DNAJC15, CCN2, PCDH10, PLXNC1, PCDH7, INSM1, ADGRG2, DKK1, NAALAD2, ALG10B, EED, MT1X, MBNL3, SREK1, HOXD1, PGAP1, THRB, DDIT3, HOXB1, TRH, SMCHD1, OPRK1, RASSF8, TET2, KIF26B, SYT1, MEIOC, CD44, CTCFL, MFAP3L, FGF4, OTX2, NASP, TAP2, VWDE, SLC12A1, MAFB, LZTS1, ZNF480, ATP1B3, NRXN3, ATRX, BOD1L1, DDX17, TAFA4, MYC, ADGRG6, ALDH1L2, CRYBG1, CCNA1, EIF5B, DLX5, HINT3, EEA1, ZMYM2, CENPF, MSX1, ST6GAL2, EML1, GOLGA4, GAL, PRICKLE1, ACKR3, ABCG1, NR5A2, MAP7D2, HTR7, LEFTY2, TENM2, PATJ, ZBTB10, MAFF, IL15, PROX1, DDIT4, DSEL, TNFSF9, PLA2G4A, MAP9, ANXA3, CST1, LRRC3B, NKX1-2, CALCR, DCLK1, ESYT2, WNT5B, FGF8, ZIC1, CDK1, CXCL6, SLC25A13, TAC1, HUNK, DLG1, GNAL, MATN3, RERG, CYP26A1, KDR, HNRNPU, ARX, CFAP95, KLHL14, RPS11, ZFPM2, RASEF, NODAL, EEF1D, PAG1, SATB2, NKTR, MT1E, LYPD1, PPP1R3B, LRAT, VDAC3, APCDD1, PAPLN, MPPED2, PLAT, SLC16A3, INHBE, TFAP2A, SCNN1G, GEN1, PTGR3, HPGD, ST8SIA1, PCK2, TMEM150C, ARHGAP24, CUZD1, ST8SIA4, ZCCHC12, SFPQ, AMIGO2, HOXA1, HS6ST2, RPL37A, TM6SF1, ZNF711, PNMA2, TAFA2, GDF3, FLT1, API5, ZNF703, EGR3, DUSP9, SMIM43, RPAIN, NSL1, CDH11, SHISA2, WNT8A, DACH1, FZD1, PNISR, B3GALNT1, MEGF10, HAS3, ANOS1, VEGFA, TRIB3, CNTN1, ZNF430, ANKLE1, MEIS2, PHLDB2, GATM, PLEKHH2, SPRY4, NCKAP1, TBC1D32, ERVH48-1, CDX1, TNFSF11, ETV5, KLF4, SOX2, LAMP5, ETS1, ABCG2, CTHRC1, REL, MYRFL, TRDMT1, MRPS15, PLCL2, FAT3, HOXB8, ETV4, HEATR3, CBL, ACTG2, NANOG, CHD2, BHMT, ATP6V0A4, AP1AR, SMIM10L2A, PIK3C2A, PLEKHA2, ETV1, KNL1, DESI2, NFE2L3, EDNRB, RTKN2, DUSP4, PAWR, HOXA3, TNMD, FGF18, WDR72, TNFRSF19, NTRK2, CPM, VSNL1, ARMH4, ENC1, AKAP9, PLPPR4, GULP1, NLGN1, KMT2A, SLIT2, TNFRSF11B, ZNF385C, GPR83, RAB30, LY6G6D, HEY1, ATF5, LPAR6, FSTL5, SYNE2, SLITRK4, TMEFF2, FOS, UBE2QL1, PHACTR2, YBX3, WDR17, ACTC1, PCSK1, GADD45B, LCK, SULF2, ZNF770, CCDC18, G3BP1, HERPUD1, MKX, FUT9, AKR1C3, DPP10, EDAR, NCAM1, BDP1, CACNA2D1, FSD1L, BCL6, KIF21A, GDF15, SERPINE1, THBS2, JAKMIP2, LPAR4, P2RY1, MT2A, SPP1, TIMP3, ELMOD1, FST, THAP9, CH25H, SFRP2, SLC1A2, ZCCHC7, CHST15, ARRB1, THBS1, LIX1, OGFRL1, FGF21, CXCL14, NEDD9, LAMP3, ANKRD37, FILIP1, GTSF1, HOXB3, FGFBP3, VIL1, CFAP97, NPL, TRIM9, ZNF311, GSAP, SERPINB9, FGD4, MINDY2, ABHD12B, FAM111B, SMARCA2, MYCT1, SLC30A1, SEMA6A, MZT1, NIBAN1, FILIP1L, LMO3, LTN1, FGF19, MMP16, G0S2, COLEC12, ME1, MORF4L2, SMG1, SLC16A7, SFRP1, PRNP, SERPINB1, ADAMTS18, VLDLR, ETS2, VPS13A, FOXP2, MICU3, HRK, SP8, DYNC1I1, WDR76, ASPM, CXCR4, HEATR1, RARB, APOBEC3B, RORA, DNER, MT1HL1, MT1G, CTH, PTGER4, NFE2, EPAS1, NAA30, IFI16, GABRA5, TBXT, EPHA4, ADGRV1, DST, CDK6, OSBPL8, RHOB, SCIN, CEBPB, TEX15, PRR14L, RAC1, CLDN11, METTL9, STC1, DHRS2, CREB5, KRT19, DAZL, STMN2, ELAVL3, MSX2, NUCKS1, RIN2, CALB1, GABRB2, AFF3, RGS16, NEFH, EGFL6, FBXL14, MT1H, DSC2, KIF14, LIMCH1, PHLDA2, PRTG, AFDN, LRRC2, ZNF117, KRT38, FAM13C, COL6A1, ARHGAP29, CALCA, NPTX2, WNT5A, CCDC88A, TWIST1, KCTD16, CCDC92, HMGCS1, PRDM5, TMF1, ZFR, SPRY2, RSRP1, ID4, FOSL1, TRIM22, ZEB2, RBMS3, ARID5B, AQP3, FZD10, STOX1, RAB39B, PAX3, ELOVL2, GADD45G, CLCN5, NIPBL, LIFR, MDM2, GPRIN3, SOX3, RASSF4, SSTR1, TAGLN, CLMP, CCR7, LRCH2, DMXL1, HHEX, PCDH8, PRKCB, DLX6, GPAT3, PRKAA2, PLAAT1, UNC5A, SLC38A4, LHFPL6, TSGA10, DLGAP1, SH2B3, TSC22D3, TMCC3, HOXA5, CNTNAP2, C11orf96, FAM76B, ZDHHC21, DLK1, TTC29, SOX9, CENPE, NRIP1, PPFIBP1, SKAP2, PRDM1, CXCR2, RBAK, CLGN, GAS1, ACSL1, STON2, TSHZ1, NEFM, TLE4, BOLA2, FAR1, JUN, SUPT16H, PITX2, TNF, ANXA1, NHLH2, MIXL1, PRSS35, NRK, SEMA3C, RAB3IP, B3GALT5, ZNF638, ZDBF2, XK, MOBP, EIF4G3, AREG, APELA, TNFAIP6, EPHB1, AFF4, LRATD1, RUNDC3B, RGMB, FBXO22, SFN, SKIDA1, HOXB2, MAP2, DUSP5, CDA, H1-3, H1-4, SELENOP, JMJD1C, RSF1, CBX4, LIN7A, NEK3, CFAP96, TFPI2, VGLL3, S1PR3, MANEA, RESF1, C5orf24, MAMDC2, H1-2, ABAT, KIF1A, MGARP, FOXA2, SP5, MED18, FOXG1, ZNF91, SAMD4A, B3GNT7, GPM6A, PUS7L, IER3, ZNF718, SHISA3, DKK4, PNN, UNC93A, LEF1, LAYN, RUFY2, RABGAP1L, SLITRK5, TPR, TMEM170B, KCNT2, CHAC1, HTR1D, ANO4, BCLAF1, MACC1, FAM162A, NRXN1, PPP4R4, HSPA2, TMTC3, IFRD1, IGFBPL1, EGR1, ID1, LY75, UBE2D3, PGK1, SKIC3, CALCB, VWA5B1, PHLDA1, PREX2, RSPO3, STYX, TTC3, RBM20, ZNF681, GAD1, FAM167A, ZNF75D, RORB, CEP290, CCL26, H2BC5, JCAD, SLC18A2, GREB1L, ACTA1, PCDH18, PDZRN3, LEFTY1, BMP2, GATA4

Column: tx1c00392_si_002.xlsx-Ascorbic_Acid-ZNF503
Caption: tx1c00392_si_002.xlsx
Genes (648): CBL, ZFR, NCAM1, RASEF, MYCT1, TTC39B, WIF1, GTSF1, ST8SIA1, SHISA2, UNC93A, TSC22D3, GSAP, SLC1A4, FGF18, DDIT4, DUSP5, TNF, REL, MACC1, ST8SIA4, PDLIM3, MYRFL, COLEC12, LEFTY1, GPRIN3, DDX17, GEN1, CDK6, DLX5, PITX2, TMEM150C, GDF15, PRSS35, CBX4, CPM, DNAJC15, DSEL, FAM111B, SMG1, ANKRD37, CHD9, CDA, MAP9, TNMD, MED18, CHST15, STC2, FGF8, GNAL, CXCR4, NTRK2, MIXL1, FBXL14, MT1X, KCTD16, TM6SF1, ME1, SERPINE2, TEX15, LTN1, RPL37A, AMIGO2, APOBEC3B, CH25H, ARHGAP29, DLGAP1, ARMH4, NR5A2, MATN3, HEATR1, DNER, NFE2, PTGER4, H1-3, SAMD4A, RABGAP1L, CFAP96, ARHGAP24, TAFA4, CXCR2, SLITRK4, FZD1, AFF4, PREX2, LMO3, TTC29, JUN, CXCL6, NRXN3, VPS13A, STON2, C11orf96, NEK3, SLITRK5, ZNF682, CALCA, EGR3, ZNF107, MOBP, ZNF480, PATJ, LIFR, FGF4, KMT2A, SLC30A1, NFE2L3, SOX3, HSPA2, RORB, MDM2, MEIOC, CCL26, RPS11, ACSL1, ZNF430, PANK2, JAKMIP2, DPP10, SFN, ATF5, MT1G, LY6G6D, HEY1, KDR, SP5, RPAIN, XK, TNFRSF19, ZNF770, GABRA5, NIBAN1, IGFBP7, TTC3, ZDBF2, ARX, DLG1, DKK4, TFAP2A, CCDC186, TBC1D32, SPP1, FGF21, PHLDA1, P2RY1, PAWR, THBS1, PAG1, NKTR, ADGRG2, MYC, CEBPB, DAZL, HOXA3, FANCB, WDR72, PNN, LRATD1, CLMP, MANEA, PTCHD1, B3GNT7, STYX, GPR83, COL6A1, ALG10B, METTL9, SLC12A1, CFAP97, PLK2, RESF1, NEDD9, SERPINB1, MT1E, BDP1, IL15, BOLA2, B3GALT5, PAPLN, FOS, BMP2, IER3, EOMES, MAMDC2, SEMA6A, TBXT, EPHB1, SOCS1, GDF3, FOXG1, TNFRSF11B, ZNF638, FGF19, PRDM5, PRTG, EGR1, VWDE, RAB3IP, OGFRL1, EPHA4, UBE2QL1, CXCL14, ZNF91, RBM24, PLXNC1, EGFL6, HINT3, DHRS3, ZCCHC12, MICU3, HRK, GATA4, GAL, SOX2, ADAMTS18, RTKN2, TRIM22, JMJD1C, NLGN1, AFDN, TWIST1, RAB39B, KRT38, GABRB2, CEP290, DSC2, KLHL14, PCDH7, ABCG2, CALCR, LEF1, SREK1, WNT8A, FOXP2, ZCCHC7, MEIS2, RARB, SLC38A4, MZT1, GUCY1B1, SYNE2, RBAK, SLC16A3, YBX3, FEZ1, DACH1, PNISR, MKX, WLS, LRCH2, RORA, FILIP1, MSX2, MMP16, UNC5A, GAD1, MAFB, PPFIBP1, DST, IFRD1, GAS1, PDZRN3, HHEX, NANOG, FAT3, PLAT, AKR1C3, TRH, LY75, BCLAF1, ELOVL2, EDAR, PROX1, PRDM1, VMA21, GABBR2, S1PR3, ABAT, IGFBP3, GLB1L3, PCDH17, PRNP, MORF4L2, CCN2, AP1AR, HOXA1, GOLGA4, ID4, LCK, PCDH8, DYNC1I1, VCAN, DLK1, HTR1D, PIK3C2A, THRB, IGFBPL1, WDHD1, LHFPL6, PPP4R4, IQCH, PLAGL1, SHISA3, WNT5B, CUZD1, BRIP1, SLC16A7, MFAP3L, RSRP1, ATP1B3, TBX3, MINDY2, SLC10A4, EEA1, ZMYM2, MAP7D2, PLA2G4A, DUSP6, OTX2, CST1, CREB5, SFRP1, CNTNAP2, TAFA2, ZEB2, CFAP95, ACKR3, MAFF, LAYN, FGD4, MT1HL1, ATP6V0A4, CYP26A1, PLCL2, ZFPM2, HOXD1, DDIT3, HMGCS1, FLT1, PTGR3, IFI16, SP8, NEFM, HERPUD1, TAP2, CDK1, DUSP9, CADM2, TLE4, AKAP9, CLGN, LRRC2, DCLK1, TMF1, TRDMT1, CENPE, DMRT1, SMARCA2, SLC1A2, ACTA1, KLF4, GREB1L, PHLDA2, TMEFF2, CCDC92, FSTL5, SMIM43, VDAC3, RBM20, CRYBG1, RUNDC3B, ST6GAL2, PCSK1, GADD45G, HNRNPU, CD44, FILIP1L, TMTC3, CDH11, HTR7, MGARP, SSTR1, TMEM170B, SKIC3, HPGD, CYP1B1, NAALAD2, ESYT2, WDR17, FAM76B, MT2A, KRT19, TRIB3, FOSL1, ZNF711, AREG, FAR1, VWA5B1, MPPED2, VIL1, SERPINB9, EDNRB, FAM13C, CLCN5, THAP9, CDX2, SATB2, ANO4, CCR7, FST, PRKCB, ELAVL3, ZNF718, SMIM10L2A, PGAP1, ASPM, NSL1, MBNL3, PYY, STOX1, INHBE, TFPI2, PAQR9, HAS3, HS6ST2, DUSP4, MRPS15, FBXL13, BHMT, AFF3, TAC1, LRAT, PNMA2, ZBTB10, BOD1L1, VLDLR, ABCG1, THBS2, LAMP5, KIF26B, PLEKHH2, PLPPR4, PSMA5, SUPT16H, AQP3, CNTN1, RSF1, ID1, ADGRG6, CCNA1, PCDH10, ARID5B, HUNK, HEATR3, PHACTR2, SMCHD1, ZNF311, SCNN1G, SKIDA1, RASSF4, ZDHHC21, APELA, CTH, DDX6, ZNF681, PAX3, SELENOP, HOXB2, ABCA1, API5, SLC18A2, TNFSF11, NKX1-2, SCIN, LAMP3, NPL, NRXN1, SERPINE1, UBE2D3, ACTC1, RHOB, H1-4, MEGF10, EED, ANOS1, SFRP2, ZNF703, SYT1, RAC1, KIF1A, ABHD12B, GADD45B, PRRX1, MT1H, PLEKHA2, PRELID2, ETV4, MAP2, LZTS1, CENPF, NASP, RERG, FOXA2, NHLH2, DKK1, EEF1D, ELMOD1, TET2, LPAR4, OPRK1, ETS2, DLX6, ETV1, RGS16, EIF5B, LYPD1, CTCFL, TRMT10A, LIX1, PCDH18, CHAC1, TSHZ1, ALDH1L2, NODAL, ETV5, KNL1, PCSK9, FZD10, TNFSF9, NRIP1, NIPBL, VSNL1, CACNA2D1, ARRB1, NCKAP1, SH2B3, KCNT2, TPR, TRIM9, NUCKS1, RIN2, PCK2, ZIC1, EML1, VGLL3, HOXB8, LPAR6, GPAT3, SLIT2, SLC7A11, SULF2, AGTPBP1, PRRC2C, KIF14, G0S2, ETS1, RSPO3, CALB1, OSBPL8, TENM2, NRK, RET, DESI2, ANKRD12, GPM6A, DHRS2, NEFH, ADGRV1, TAGLN, WNT5A, GATM, SOX9, ZNF117, LIMCH1, PUS7L, SPRY4, APCDD1, FUT9, ANXA1, TIMP3, PRKAA2, VEGFA, CDX1, ERVH48-1, B3GALNT1, PRICKLE1, INSM1, RBMS3, SPRY2, PLAAT1, CCDC18, DMXL1, SKAP2, ZNF75D, IRX1, CHD2, HOXB3, C5orf24, LIN7A, FBXO22, G3BP1, PPP1R3B, ANXA3, HAS2, EPAS1, STC1, PHLDB2, DTNA, ENC1, CTHRC1, FSD1L, PRR14L, GULP1, TNFAIP6, KIF21A, HOXA5, FGF2, CLDN11, LRRC3B, RASSF8, JCAD, LEFTY2, ATRX, FGFBP3, TMCC3, CCDC88A, EIF4G3, ACTG2, HOXB1, RUFY2, PGK1, H2BC5, SEMA3C, NPTX2, H1-2, FAM167A, DIO2, FZD3, WDR76, ZNF385C, MSX1, SFPQ, STMN2, L1TD1, FAM162A, ESCO1, ANKLE1, RGMB

Column: tx1c00392_si_002.xlsx-Methicilin-ZNF503
Caption: tx1c00392_si_002.xlsx
Genes (641): RESF1, DESI2, ADGRG2, GULP1, SHISA2, AFF3, HOXA5, PLAGL1, LACC1, RTKN2, TNFAIP6, HHEX, MSX1, STMN2, WDHD1, HUNK, FGF4, LRAT, PCDH7, IGFBPL1, MZT1, ACTG2, TNFSF9, TM6SF1, FGFBP3, LZTS1, SMARCA2, TMCC3, PRELID2, LIN7A, KCTD16, HOXA3, SERPINB1, CCR7, FST, CLDN11, SLITRK4, SAMD4A, SMG1, GPRIN3, GPR83, MYCT1, RGS16, TNFRSF19, ADGRV1, TEX15, NODAL, PRKAA2, ANXA3, DLGAP1, DST, GTSF1, ANOS1, PCDH18, CDX1, GABRA5, SFN, SLC18A2, SERPINE2, AQP3, TBC1D32, ZCCHC7, TAFA2, ETV5, CDA, CPM, TLE4, TNFRSF11B, CCNA1, PNISR, ADGRG6, ST6GAL2, WLS, GEN1, API5, DPP10, ANXA1, ETS1, IL15, KRT19, ZNF480, ZFPM2, FBXL13, CLCN5, PCDH8, PRICKLE1, TNFSF11, NCKAP1, CREB5, HEY1, SERPINB9, CRYBG1, SLC16A3, TAC1, CTHRC1, SPRY4, NEK3, SP5, BMP2, BOLA2, PITX2, GADD45B, VLDLR, FAM167A, CCDC92, DMRT1, LCK, MT1X, ZMYM2, ELMOD1, CUZD1, CDK6, PPP1R3B, OGFRL1, JCAD, SCIN, TPR, SLC30A1, APCDD1, MT1HL1, ZNF91, PNN, NIPBL, PCK2, ZEB2, CACNA2D1, HOXB8, MORF4L2, CD44, CFAP96, PRSS35, RUFY2, LTN1, PSMA5, NRK, RUNDC3B, ID1, MGARP, HOXA1, SEMA6A, DNAJC15, SP8, WIF1, TRIB3, CCL26, IQCH, VMA21, RBM24, FGD4, LAYN, EML1, SOX2, HEATR1, HPGD, MACC1, KLHL14, CH25H, SKIDA1, ANO4, VEGFA, ZDBF2, ABCG1, GATA4, TSHZ1, MSX2, FAM111B, MFAP3L, NR5A2, STOX1, SMIM10L2A, TAP2, DNER, CXCR2, LIMCH1, SCNN1G, PHLDA1, CHST15, TMEM170B, SLC1A4, ANKRD37, NKTR, ATP6V0A4, DUSP4, RSPO3, SYNE2, PDLIM3, SATB2, FAR1, MYC, EED, EPHA4, IGFBP7, GNAL, MICU3, VIL1, RASSF8, LRATD1, TSGA10, MKX, NANOG, CDX2, CALCA, EEF1D, CEP290, GSAP, LHFPL6, GAL, B3GNT7, PREX2, DKK1, KDR, TNMD, FZD3, IFRD1, KMT2A, SOX9, RABGAP1L, ETV1, PLA2G4A, TFAP2A, DDIT3, LIX1, LRRC3B, ATF5, VWDE, GPAT3, BHMT, ZNF117, OSBPL8, TRDMT1, ACSL1, TRH, CDK1, XK, H1-3, MPPED2, TMF1, MEIOC, CTH, RORA, DDX17, MATN3, STC1, COLEC12, PAX3, LY6G6D, VGLL3, PHACTR2, CCDC88A, HSPA2, ST8SIA1, PTGR3, BCLAF1, ACKR3, HOXB2, SFPQ, RSF1, C5orf24, DLX6, PRNP, SSTR1, CXCL14, PCSK9, ABHD12B, PPFIBP1, RERG, MT1E, HTR1D, SPRY2, SKAP2, HNRNPU, SPP1, CENPE, INSM1, MRPS15, HAS2, FGF2, CHD2, SMCHD1, VSNL1, AP1AR, PLK2, ASPM, SLC38A4, TSC22D3, ZNF385C, KCNT2, DSC2, UNC5A, G3BP1, CFAP97, STYX, EPHB1, GLB1L3, PLAT, PDZRN3, LRRC2, MAMDC2, FBXL14, ST8SIA4, EIF4G3, HERPUD1, LYPD1, PLEKHA2, MAP9, PTCHD1, NEFM, NHLH2, PRKCB, ZNF311, KIF21A, HS6ST2, CHAC1, PRDM5, TET2, ME1, FILIP1L, ZNF711, FOXG1, RET, WDR17, ARID5B, RPAIN, AFDN, TRIM22, NAA30, FAM162A, NEDD9, DDX6, AREG, CBX4, RSRP1, MDM2, MT2A, DACH1, NFE2L3, RBMS3, RAB30, GATM, ZFR, MINDY2, DUSP9, SLC16A7, CLMP, ELOVL2, PLPPR4, RBM20, FGF21, HOXB3, TTC29, UNC93A, LAMP3, THBS1, SLITRK5, FAM13C, RHOB, NEFH, SOX3, SOCS1, APELA, DYNC1I1, LPAR6, H2BC5, ELAVL3, MAP7D2, ANKLE1, SH2B3, METTL9, RAC1, RBAK, TMTC3, SLC25A13, MT1G, EGR1, PCDH10, ZCCHC12, FOSL1, MMP16, ALDH1L2, NSL1, CCN2, FAT3, NUCKS1, CYP1B1, RASEF, NTRK2, TWIST1, LRCH2, PNMA2, CYP26A1, SHISA3, PGK1, CXCR4, WNT5A, ANKRD12, JMJD1C, PRR14L, BCL6, SELENOP, RAB3IP, VPS13A, NRXN1, HOXB1, LEFTY2, PHLDA2, SULF2, RAB39B, HOXD1, RASSF4, CCDC186, NRIP1, APOBEC3B, CEBPB, BOD1L1, PATJ, EGFL6, FUT9, FOXP2, FZD10, MIXL1, CDH11, NKX1-2, LEF1, EOMES, CNTNAP2, ACTA1, MT1H, DIO2, SLC7A11, MBNL3, CENPF, FLT1, ESCO1, FOXA2, FEZ1, ZNF703, EGR3, TMEFF2, MEGF10, ENC1, DHRS2, AKAP9, ABAT, FANCB, BDP1, GAS1, VWA5B1, TAGLN, THBS2, DUSP6, TBXT, DDIT4, TTC3, MAFB, NLGN1, PGAP1, SERPINE1, RGMB, ETV4, SLC12A1, NASP, C11orf96, MEIS2, PANK2, CNTN1, DLG1, SFRP1, ATP1B3, SMIM43, RPL37A, MAP2, GOLGA4, ZDHHC21, RPS11, MED18, IGFBP3, EIF5B, B3GALT5, TBX3, GABRB2, ZNF107, HEATR3, THRB, PUS7L, EEA1, UBE2D3, ATRX, PRTG, LEFTY1, SREK1, ARMH4, ACTC1, ZNF430, REL, DCLK1, ESYT2, MANEA, ARX, SKIC3, PRRC2C, CFAP95, KIF1A, FILIP1, NFE2, HTR7, HINT3, PROX1, CLGN, SEMA3C, PLCL2, PHLDB2, ZNF682, G0S2, PPP4R4, FAM76B, NPL, LY75, NCAM1, EDNRB, FGF18, YBX3, SFRP2, PAPLN, ZBTB10, DUSP5, ID4, NAALAD2, CXCL6, ERVH48-1, ABCG2, LIFR, FBXO22, GAD1, ZNF75D, TTC39B, GADD45G, IRX1, CCDC18, RARB, PYY, EDAR, ETS2, MAFF, THAP9, B3GALNT1, TRIM9, PTGER4, GDF15, WNT8A, CBL, INHBE, DLX5, MYRFL, MOBP, UBE2QL1, DMXL1, TAFA4, DAZL, PAG1, GREB1L, TIMP3, JAKMIP2, OTX2, TMEM150C, FZD1, LAMP5, PIK3C2A, COL6A1, VDAC3, EPAS1, CALB1, WNT5B, DLK1, SUPT16H, NRXN3, ABCA1, OPRK1, P2RY1, PRRX1, HRK, JUN, CST1, DSEL, H1-2, RIN2, TFPI2, FSTL5, KIF26B, PLXNC1, STC2, PAWR, S1PR3, ZNF718, CALCR, ZNF638, KRT38, FAM162B, ARRB1, ADAMTS18, PLEKHH2, LMO3, RORB, ZIC1, FOS, FSD1L, AGTPBP1, PLAAT1, ALG10B, PCDH17, NPTX2, TENM2, SLC1A2, ARHGAP29, ZNF770, DTNA, FGF19, PRDM1, SYT1, KLF4, AFF4, IFI16, H1-4, LPAR4, KNL1, ARHGAP24, HMGCS1, NIBAN1, DKK4, GDF3, WDR72, STON2, TNF, HAS3, SLC10A4, KIF14, GABBR2, PCSK1, AKR1C3, ZNF681, CTCFL, GPM6A
